Paper: PMC4029819
Gene lists read by software from the paper's tables and supplementary files (Rummagene). Names were converted to human gene symbols, whatever the organism studied; row order is not kept.

Column: pone.0098069.s004.xlsx-SAM_FOXA1_h_vs_FOXA1_l-Table_S3_SAM_analysis_of_FOXA1_high_versus_FOXA1_low_cases_FDR_0_01
Caption: genes were identified in the ERα and FOXA1 related gene lists (Table S2 and **S3**)  SAM analysis of FOXA1 high versus FOXA1 low cases (FDR<0.01). (XLSX)  Click here for additional data file
Genes (307): ABCB8 ACAA2 ACAD9 ACTR10 ADAMTS13 AGGF1 AGPAT3 ALG12 AMOTL1 ANKRD11 ANKRD17 ANKRD2 ANKRD54 ARHGAP11A ARHGEF15 ARL6IP1 ARL8A ARNT ARSK ASCC2 ATP11B ATP5F1D ATXN7L1 AXL BECN1 BFAR BRI3BP BRIP1 BRK1 BTN2A2 C10orf95 C2orf42 C5orf24 CACYBP CALCOCO1 CALR3 CASP8 CCDC25 CCDC80 CCDC88C CDC40 CDT1 CENPU CEP295 CEP43 CEP57L1 CERK CES2 CHTOP CIZ1 CLIC4 CNOT10 CNOT4 CNTLN COPS8 COQ9 COX17 COX18 CRACR2B CRTAP CSNK1G2 CWC15 DDX24 DDX3X DDX51 DHRS13 DIAPH3 DNAJB4 DRD2 DUSP22 DYNC1I2 EEF1A1 EFCAB11 EIF2AK3 ELAC2 ELMO2 ENTPD5 EP400 ESS2 EWSR1 EXOSC8 EXOSC9 FAM111B FAM174C FANCI FASTKD4 FEN1 FEZ2 FIGNL1 FOXK1 FSAF1 FTMT FUNDC2 FZR1 G3BP1 GFER GINS3 GMPPB GNAO1 GNPTAB GOLGA4 GOLM2 GOSR2 GUF1 H1-3 H1-5 H2AC20 H2AC21 H4C13 H4C2 H4C3 H4C4 HACD2 HEBP1 HMCN2 HMGB1 HPS1 HRAS HSP90AA1 IFT54 IPO8 IRAK1BP1 ITGB1 KAT6A KCTD10 KDELR1 KIAA0513 KIF1B KIF21A KIR3DL1 KLHL15 KLHL36 KLHL5 KRT18 LARP7 LARS1 LCE1F LNX1 LPP LRGUK LRRC45 LSM14B LUZP1 LYRM2 MANBAL MAP7D1 MAP9 MAPK14 MBD1 MBD3 MCM5 MDM2 METTL15 METTL3 MIER1 MIPOL1 MMS22L MPDZ MRPL23 MRPL30 MRPL57 MTMR1 MXRA7 NACC1 NCAPH2 NDUFA2 NDUFAF2 NDUFB1 NDUFS7 NDUFS8 NDUFV3 NEK4 NF2 NOC4L NOCT NPAT NRSN2 NSD3 NUDT8 NUP107 NUP50 ODF2L OGDH OSBP PALM2AKAP2 PALS1 PAXX PBX2 PDZD8 PELO PEX26 PFDN1 PGS1 PHIP PJA1 PLA2G4B PLAAT5 PLD1 POLA1 POLD3 POLDIP2 POLR2A POLR3B PPME1 PRADC1 PRKAR1A PRMT2 PRMT7 PRSS23 PSME3 PSMG3 PSPC1 PTMA PTPN11 PYCR3 RAB1B RALA RANBP2 RANBP3 RAP1GAP2 RCAN3 RFC1 RFX7 RHBDD3 RHO RNF170 RP9 RPL23A RPL41 RPS2 RPS26 RPS3 SCAF8 SCAMP4 SCAND1 SERINC3 SETD2 SETDB2 SGTA SLF1 SMIM11 SMIM3 SMN1 SNCA SOCS5 SON SPATA32 SPATA33 SREK1IP1 SRP19 SRRM1 SSX2 STX4 SUCLA2 SURF2 SYNCRIP TBL1XR1 TCEA1 TEDC1 TERF1 TGFBR2 TIPIN TM2D1 TMBIM1 TMED10 TMEM11 TMEM160 TMEM45A TMEM97 TMX2 TPM1 TPP2 TPT1 TRIM26 TRIM37 TRIM4 TRMT2A TSC22D3 TWSG1 UBAP1 UBE2D4 UFL1 USP12 UTP14A VAMP3 VAV3 VEZT VPS26C VPS37B WASF2 WDR1 WDR90 WWOX XAB2 YAP1 YJU2 ZBED3 ZBED8L ZC3H3 ZDHHC24 ZMAT2 ZMIZ2 ZNF107 ZNF12 ZNF280B ZNF396 ZNF512

Column: pone.0098069.s006.xlsx-Sheet1-Table_S5_FSS_analysis_of_FOXA1_high_versus_FOXA1_low_cases_in_metastases_p-value_0_01
Caption: expressed according to FOXA1 status in primary tumors compared to metastases (Table S3 and **S5**)  FSS analysis of FOXA1 high versus FOXA1 low cases in metastases (p-value<0.01). (XLSX)  Click here for additional data file
Genes (579): ABHD16B ABHD8 ACOT4 ACSS2 ACTB ACTR10 ACTR1A ACVR1C ADD3 ADRA1D ADSS2 AFAP1 AGO2 AKR7A2 AKR7A3 AKR7L ALDH1L1 ALG10 ALG6 AMOT AP1AR AP1S1 AP3B1 APOBEC3A APOL6 ARF3 ARHGEF4 ARID1A ARL3 ARL4A ARMC2 ARRDC4 ASB12 ASF1A ASH1L ASTN2 ATF2 ATF3 ATF7IP ATN1 ATP6V1F ATP6V1G1 AVEN B3GALT5 B3GNT6 B4GALT2 B4GALT7 BABAM2 BBS5 BCAR1 BMI1 BMP2 BMS1 BPNT2 BRWD3 BTBD10 C11orf42 C20orf141 C21orf91 CACNA1A CACNA1C CADM4 CALCOCO2 CALD1 CAMK2N1 CAMK2N2 CAPN15 CARMIL2 CARNMT1 CASP9 CAV1 CAV2 CAVIN3 CBL CCDC107 CCDC120 CCDC177 CCDC62 CCK CCL24 CCND1 CCR8 CD244 CDA CDC42EP1 CDH13 CDK5R2 CDKN2A CDKN2AIP CDNF CDSN CELF4 CFAP57 CHD1 CHST2 CIMAP1C CKMT1A CLDN11 CLDND1 CLUL1 CNPPD1 CNPY3 COL17A1 COQ10B CORO1C CORO2A COTL1 COX16 CPA6 CPEB2 CPLX2 CPNE3 CPT1A CREB3L3 CSNK1E CTRB2 CXXC1 CYP3A4 CYP3A5 CYP3A7 DAB1 DAD1 DAPK2 DAPK3 DBF4B DCAF11 DCAF5 DCAF8 DDN DDOST DDX50 DDX6 DENND3 DERA DLEU7 DLGAP4 DLX3 DNAJB6 DNAJC10 DNAJC7 DNAL1 DNER DOCK3 DTNB DTNBP1 DTX3L DUS1L DUS4L DUSP10 DUSP14 DUSP15 DUSP7 DUSP8 DYNC2H1 ECH1 EFHD1 EFNB3 EGLN2 EIF1AY EIF2B4 EIF4B EIF4G3 ELK3 ELOB EMC4 EMC6 EMID1 EMX1 ENC1 ENPP7 ENTPD5 ENTR1 EP300 EPB41L5 ERCC2 EREG ERGIC3 ERH ERMARD ESYT1 ETV7 EXOC5 EYS FAHD1 FAM120B FAM161B FAM174C FAM180A FAM219A FAM241A FASLG FBXL16 FCGRT FHL2 FOXN1 FRG1 FYRD1 GABRG2 GALC GAST GBP2 GINS3 GIPR GNA11 GNAI1 GNG8 GNLY GNRH2 GOLPH3L GPR135 GPR137 GPR142 GPR176 GRIK2 GTF2H1 GTPBP1 GZMB H2AC4 H3C11 H3C8 HAP1 HCRT HDAC1 HDHD2 HDLBP HDX HIVEP3 HLA-DQA1 HMGN2 HMGN3 HNF1A HNRNPA3 HNRNPF HOXB4 HOXB8 HRH3 HSD17B1 HSPA1A HYAL4 HYDIN HYPK IFNG IFNL1 IFNL2 IFT52 IL17RD INA INHBC INPPL1 ISYNA1 ITGA2 ITGA2B ITGB1BP1 ITSN1 JPT1 KAT6B KCNIP4 KCNK7 KCNN2 KCNQ3 KIAA0586 KIF3B KIR2DL4 KIR2DS2 KLF6 KLHL14 KLHL2 KLHL3 KLK14 KLRC1 KLRC2 KLRC4 KLRD1 KMT2A KPNA5 KRTAP2-1 KRTAP2-4 KTI12 LAG3 LCE1A LCE2C LCE2D LGR4 LHFPL5 LIN52 LINGO4 LMAN2 LMOD1 LPAR2 LPCAT3 LRRC73 LRRC8A LYRM1 LYSMD4 M6PR MAF1 MAGEB2 MAGED1 MAGED2 MASP2 MB21D2 MED10 MED29 METTL16 MFAP2 MFSD2A MGAT5 MGMT MIA MICU2 MID1IP1 MINK1 MKNK2 MLXIPL MMP28 MRM3 MRPL46 MRPS34 MST1 MST1R MTA3 MTCL1 MTPAP MXD1 MYC MYO9A NAA40 NABP2 NANOS1 NAV2 NBPF1 NCK1 NDUFA6 NDUFS7 NECAP1 NEK10 NET1 NFIB NGF NINJ1 NMNAT2 NOP10 NR1D1 NR6A1 NRBP2 NRSN1 NSUN6 NTRK2 NTRK3 NUCB2 NUDT16L1 NUDT6 NUMA1 OAZ1 OBSCN OBSL1 OPRK1 OR10H2 OR11A1 OR4D2 OR8D2 OSBPL11 P2RX6 PALB2 PALS1 PARP4 PBRM1 PDE11A PDGFRA PDGFRB PDPK1 PDZRN3 PEAR1 PEMT PEX19 PFDN1 PFKFB2 PHF19 PHF5A PHLPP1 PI4K2B PIGH PIM3 PITPNB PITRM1 PLCB2 PLEKHM1 PML POFUT1 POLG POLM POLR1D POLRMT POMGNT2 PPIAL4A PPM1B PPP1R15A PRDM12 PRDM4 PREPL PRKCSH PRODH PRPF40B PRPF6 PSME3 PSMG3 PTGER3 PTPRN PTPRR PUM3 QRSL1 RAB3GAP1 RAB40C RABEPK RAD21 RAD23B RALY RAP2A RBM23 RBP1 RBP4 RBPJ REDIC1 REPS1 RERE REST RFXANK RGPD5 RHPN1 RIOK3 RIPPLY3 RIT1 RMDN3 RNF112 RNF113B RNF126 ROCK2 ROMO1 RPUSD2 RRH RTL10 RTN4RL1 RTN4RL2 RWDD1 RWDD2A RWDD4 RXRB SAYSD1 SCG5 SCO2 SCYL2 SDCBP SDCCAG8 SEC22A SEC63 SET SETD7 SFTPC SGPL1 SHC4 SHF SIX4 SKP1 SLC16A6 SLC22A15 SLC22A23 SLC23A2 SLC35H1 SLC44A1 SLC4A3 SLC7A5 SLCO3A1 SMAP1 SNX17 SNX6 SOWAHA SPAST SPINK7 SPRR2E SRSF12 SRSF8 ST8SIA5 STAU2 STK11 STMN2 STOX1 STYX SUOX SURF4 SYCP1 SYNCRIP TAL1 TANGO2 TARP TBC1D32 TBX19 TCEANC2 TEKT4 TERF1 TEX261 THEM5 THRAP3 THTPA TM4SF20 TMEM245 TMEM259 TMEM263 TMX1 TNC TNFSF15 TP53I11 TPTE2 TRAF3IP3 TREH TRIM34 TRIM39 TRIP12 TRMT5 TRPC6 TSNAXIP1 TSPAN2 TTL UBALD2 UBE2D1 UBE2I UBE4A UBL4B UBTF UFM1 UGGT1 UGGT2 UGP2 UMPS UNC5A UPK3A UQCR11 USP10 USP28 USP3 USP31 USP34 UTF1 UVRAG VAC14 VCP VGF VPS41 WDR1 WDR54 WFIKKN1 XCR1 XRN1 YBX2 YOD1 YPEL4 ZCCHC4 ZDHHC13 ZDHHC2 ZDHHC7 ZFP28 ZMYND10 ZNF16 ZNF2 ZNF251 ZNF335 ZNF341 ZNF346 ZNF438 ZNF446 ZNF502 ZNF562 ZNF572 ZNF618 ZNF775 ZNF784 ZNG1E ZSCAN1 ZSCAN18 ZW10

Column: pone.0098069.s003.xlsx-SAM_ERpos_vs_ERneg_FDR_0_01-Table_S2_SAM_analysis_of_ER_positive_versus_ER_negative_cases_FDR_0_01
Caption: Only three overlapping genes were identified in the ERα and FOXA1 related gene lists (**Table S2**)  SAM analysis of ER positive versus ER negative cases (FDR<0.01). (XLSX)  Click here for additional data file
Genes (327): ACSL5 ACSM3 ADA ADD2 ADH1C ADRA2A AGBL2 AGR3 AHCYL1 AIFM1 AK7 AKAP14 AKAP7 ALAD ALDH3A2 ANKRD42 ANKRD53 ANO1 ANOS1 ANXA11 APBB2 APCDD1L APLN AR ARFGAP3 ARHGAP18 ARHGAP28 ARL6IP5 ARMC3 ASAP1 ASRGL1 ATOSA B4GALNT3 BARX1 BBOF1 BMPR1B BOK BOP1 C1orf115 C4BPA CAD CALML4 CAPS CAPSL CARD10 CARMIL3 CAT CBY1 CCDC102B CCDC170 CCDC28A CCDC86 CDC42SE2 CDK6 CDKN1B CEACAM1 CELSR1 CFAP126 CFAP206 CFAP43 CFAP45 CHMP2A CIMAP3 CIMIP1 CIPC CIT CITED4 CLXN CNDP2 COBL COL11A1 COL25A1 COL5A2 COL8A2 CORO6 COXFA4L2 CPM CRABP1 CREB3L4 CRYL1 CTSL CTSV DACT2 DDO DDX25 DENND4C DEPTOR DHRS7B DNAI4 DNAI7 DNM3 DNMBP DPF3 DRC3 EFHB EHF EIF4EBP1 ELAPOR1 ENTREP1 ESR1 EYA1 EYA2 FAM110C FAM120A FAM124A FAM181A FAM222A FAM81B FBN2 FGFR2 FHIP2A FN1 FOXA2 FOXE1 FOXJ1 FRMD4B FSD1 FUCA1 GABRP GALNT13 GALNT4 GALNT7 GASK1B GCNT3 GLS GPR161 GPR19 GPRIN2 GRAMD2B GRK6 H3C2 HAS2 HAUS7 HGD HLA-DMA HLA-DRB1 HLA-DRB3 HLA-DRB5 HMGA1 HMGA2 HNMT ICA1 IFT54 IL1R1 IL20RA IL6R INA INKA1 ITGA6 ITPRIPL1 IZUMO2 KCNK12 KCNK6 KCNQ1 KCNQ3 KCNS1 KDM4C KIAA1549L KIF9 KIRREL1 KLHDC9 KLK11 KRT14 LIMS3 LMO1 LNX1 LRG1 LRIG1 LY6K LZTS1 MAP2 MATN4 MBOAT1 MBP MDFI MEIS1 MIB1 MITF MKRN1 MKRN3 MLLT11 MLPH MORN5 MRAP2 MRGBP MSX1 MUC1 MUC13 MYLIP MYO5C MYO9B MYRIP NAB1 NAPSA NDRG1 NEIL1 NFX1 NME5 NMRK1 NOSTRIN NPAS3 NPDC1 NRIP1 NT5E NXNL2 NXPH4 OMA1 ONECUT2 P4HTM PAM PDE3B PDK1 PDK4 PER2 PGCKA1 PGF PGR PHF11 PHTF2 PIERCE1 PIGR PLCE1 PLD3 PLEKHS1 PLXNA1 PLXNA3 PMM1 PNOC POC1B PODXL PPIL6 PPP1R1A PRELID3A PRPH PRSS35 PTTG1 PTTG2 RAI2 RANGRF RBP4 RCOR2 RESF1 RFLNB RHEX RHOU RNF103 RNF180 RNPS1 RPRML RPS6KA5 RRAD RRH RSPH1 RSPH4A RUNDC1 RYR1 SCGB1D1 SCGB1D2 SCGB2A1 SCN8A SERPINA4 SERPINA5 SERPINB1 SH3YL1 SHMT2 SHOX2 SIX1 SLAIN1 SLC22A4 SLC25A35 SLC36A4 SLC37A3 SLC40A1 SLC66A3 SLC71A2 SMDT1 SORBS2 SOX11 SOX17 SPATA18 SPDEF SPECC1 SPHK1 SPIRE1 SPMIP6 SRARP SRSF12 ST6GALNAC1 STX18 TBC1D8 TDRD7 TFF3 THUMPD1 TIMM50 TLE1 TLR3 TM9SF1 TMED6 TMEM101 TMEM144 TMEM237 TMEM74B TMEM9B TMX4 TNFRSF14 TNFSF10 TRIB3 TRIM2 TRIM22 TST TTC28 TTL TWIST1 UBE2S UBXN10 UCHL1 UGT2B10 USP53 VMAC VPS13C WFDC2 WNK3 XBP1 ZDHHC1 ZFHX4 ZNF516 ZNF623

Column: pone.0098069.s005.xlsx-FOXA1-Table_S4_FSS_analysis_of_FOXA1_high_versus_FOXA1_low_cases_in_ER_negative_samples_p-value_0_01
Caption: anticorrelated compounds to low FOXA1 expression within the ERα negative patient subgroup (Table 2) (**Table S4**)  FSS analysis of FOXA1 high versus FOXA1 low cases in ER negative samples (p-value<0.01). (XLSX)  Click here for additional data file
Genes (232): AAK1 ACAA2 ACKR3 ACTL6B ADAM22 ADRB3 AFDN AFF3 AGGF1 ANKIB1 ANKRD17 ARHGAP11A ARHGEF39 ASB16 ATP11B ATXN7L2 B4GALT2 BCL7B BGN BLOC1S6 BLTP1 BLTP3A BRK1 BRSK2 C9orf72 CACHD1 CACNB1 CADM3 CAMKK2 CAMTA2 CCDC59 CCSAP CDC14A CDC6 CDK5R2 CDT1 CENPU CETN2 CFAP97 CGB2 CH25H CHMP4A CHRM1 CLN5 CLTA CNOT1 CNR1 CRKL CSH1 CTNNA3 CYP2A13 CYP2A6 DAZAP1 DCAF10 DDX51 DENND4C DLG5 DPF3 DRD2 EEF1A1 EMX1 EOLA2 ERH EXOSC9 FAM111B FANCA FANCI FASTKD4 FBLN1 FCER1A FCGBP FEN1 FLOT1 FMNL3 FOXP1 G3BP2 GABRB2 GABRG3 GCM1 GHRHR GINS3 GIPR GIT1 GJA10 GLRA3 GLS2 GNG2 GOLGB1 GPR68 GRM7 GRPR H1-3 H2AC6 H2BC26 HAO1 HEMK2 HEPN1 HLA-DQA1 HMCN2 HRH3 ING4 JAK3 KCNE5 KIF1C KIRREL3 KLHL28 KLHL42 KRIT1 L3MBTL2 LAMTOR2 LIMD2 LIMK1 LRRC37B MAZ MC2R MCM5 MDH2 MED12L MMP7 MMS22L MTHFSD MYO1B NCAPH2 NEDD9 NEK1 NFATC2IP NFKBIB NIBAN1 NKX3-1 NPAP1 NPNT NR2C1 NRN1 NUP107 NUP50 OPRM1 OR2A7 P2RX3 PAQR4 PAX4 PBOV1 PCED1A PDE9A PDIA4 PDP2 PELO PGF PHLPP1 PIKFYVE PITX3 PLCXD2 PLEKHA2 PLVAP PLXNA3 POLA1 PPM1E PRIMA1 PSME3IP1 PTGS1 RASSF3 RBM33 RIMS2 RNLS RNPS1 RPL23A RPL26 RPL37 RPL41 RPL9 RPS10 RPS14 RPS27 RPS29 RPS3 RPS3A RSL1D1 RSRP1 RTN4RL1 RUFY1 RUFY3 SEMA6B SENP1 SEPSECS SERPINB8 SF3B3 SH3BP1 SH3PXD2A SHANK1 SHISA5 SIM2 SLC22A10 SLC27A6 SLC29A2 SLC35C1 SLC4A8 SLITRK2 SMARCD1 SPAG11B ST13 STK39 STRN3 STX4 TAAR2 TACC2 TAT THSD4 TIMMDC1 TIPIN TMED8 TMEFF2 TMEM47 TMEM74 TNNC1 TRIM23 TRIM9 TTC6 TYW2 UBA6 UBAP2 UHRF1 UTP15 VASH2 XPNPEP2 XRRA1 YTHDC1 ZC3H14 ZKSCAN7 ZNF496 ZNF510 ZNF564 ZNF680 ZNF808
